Paper: PMC3644410
Gene lists read by software from the paper's tables and supplementary files (Rummagene). Names were converted to human gene symbols, whatever the organism studied; row order is not kept.

Column: IJBS-9-1.nxml--Gene
Caption: system could fasten mendelian channelopathies with pathogenesis of common forms of migraine (9) (Table **4**)  Glutamate transportersSLC1A3SLC1A2SLC1A1SLC1A6SLC1A7SCL17A7SCL17A6SCL17A8
Genes (5): SLC1A1, SLC1A2, SLC1A3, SLC1A6, SLC1A7

Column: IJBS-9-1.nxml--Transporter_Type
Caption: system could fasten mendelian channelopathies with pathogenesis of common forms of migraine (9) (Table **4**)  Glutamate transportersSLC1A3SLC1A2SLC1A1SLC1A6SLC1A7SCL17A7SCL17A6SCL17A8
Genes (8): SLC17A6, SLC17A7, SLC17A8, SLC1A1, SLC1A2, SLC1A3, SLC1A6, SLC1A7
